Paper: PMC7458044
Source: Rummagene, which extracts columns of genes from supplementary tables. Genes are given as human symbols even where the study used another organism, and not in the table's order.

Column: main.nxml--Organisational_response_to_COVID-19_Future_Actions
Caption: FUT1FUT2FUT3FUT4FUT5
Genes (5): FUT1, FUT2, FUT3, FUT4, FUT5
